Paper: PMC11626161
Gene lists read by software from the paper's tables and supplementary files (Rummagene). Names were converted to human gene symbols, whatever the organism studied; row order is not kept.

Column: pnas.2416982121.sd03.xlsx-A34_editing-Unnamed_2
Genes (5): AGT, MPG, DOCK11, AGA, SERPINA1
